Paper: PMC6719319
Source: Rummagene, which extracts columns of genes from supplementary tables. Genes are given as human symbols even where the study used another organism, and not in the table's order.

Column: v1.xml--Unnamed_1
Genes (8): C4A, C2, C5, DIO2, C7, C6, C3, C9
